Paper: PMC10631132
Gene lists read by software from the paper's tables and supplementary files (Rummagene). Names were converted to human gene symbols, whatever the organism studied; row order is not kept.

Column: 13287_2023_3547_MOESM2_ESM.docx-0-Primers
Caption: short, a lysis buffer was added to the cells and lysed mechanically using a **2**  Additional file 2. Table S2. Primer list
Genes (6): CA2, CSF1R, MMP9, NFATC1, POU5F1, TNFRSF11A
